Paper: PMC10354867
Gene lists read by software from the paper's tables and supplementary files (Rummagene). Names were converted to human gene symbols, whatever the organism studied; row order is not kept.

Column: fcvm-10-1086127.pdf-3-Symbol
Genes (20): ABCA1, CCL2, CETP, CX3CR1, HMGCR, IL1RN, IRS1, ITGA2B, LDLR, LTA, MAPK1, MMP2, MTR, NLRP3, PLA2G7, PTGS2, REN, SCN5A, SH2B3, VEGFA
